Paper: PMC8540220
Gene lists read by software from the paper's tables and supplementary files (Rummagene). Names were converted to human gene symbols, whatever the organism studied; row order is not kept.

Column: ijms-22-11114.nxml--Abbreviation
Caption: provide assistance in cancer research. The abbreviations used in this study are listed in **Table 1**  The used abbreviationsGIKEGGPPIRPRP1RP2SGWESGOESLISPSPN
Genes (6): RP1, RP2, SPN, BLOC1S3, SHC2, TFF2
